Paper: PMC5155111
Source: Rummagene, which extracts columns of genes from supplementary tables. Genes are given as human symbols even where the study used another organism, and not in the table's order.

Column: IJR2016-6432867.nxml--Unnamed_0
Genes (11): TNF, OGDH, IL1B, PGK1, HIF1A, MMP13, COL10A1, IDH3G, COL2A1, PKM, MDH2
